Paper: PMC3760510
Gene lists read by software from the paper's tables and supplementary files (Rummagene). Names were converted to human gene symbols, whatever the organism studied; row order is not kept.

Column: v1.xml-Table_1-Gene
Genes (9): CD36, CPT1B, CRTC3, ESRRA, NRF1, PPARG, PPARGC1A, SLC27A1, SREBF1
